Paper: PMC7599680
Source: Rummagene, which extracts columns of genes from supplementary tables. Genes are given as human symbols even where the study used another organism, and not in the table's order.

Column: animals-10-01784.nxml--Abbreviation
Caption: was that the 52 DEPS were identified as 24 characterized and 1 uncharacterized proteins (**Table 2**)  List of protein identifications obtained from 2-DE maps of ovine wheyGLBCYPEL5LTFPIGRIGHMALPONUCB1VTDBA1ATV1VDBPGNG5VIMDUPDKRT10ACTG1C3GPRININ1CLUCSN1S1CSN1S2CSN3GLYCAM1KIF20BALBIGHC
Genes (15): ACTG1 ALB C3 CLU CSN1S1 CSN3 GC GNG5 KIF20B KRT10 LTF NUCB1 PIGR VIM YPEL5
